Paper: PMC4384741
Source: Rummagene, which extracts columns of genes from supplementary tables. Genes are given as human symbols even where the study used another organism, and not in the table's order.

Column: elife05198s001.xlsx-B-Unnamed_2
Caption: were quantitatively indistinguishable from the noise determined from the squid data (Figure 2A and **Supplementary file 1A,B**)  Statistics, Primers and Data. (A) Statistics of the human and macaque datasets analyzed using our detection procedure. (B) About half (15/33) of the validated editing sites in human blood sample and Macaque brain sample were identified by our detection procedure. (C) Primers used for the Sanger validation experiments in 19 ORFs. (D) 40 editing sites validated using Sanger sequencing. (E) Primers used for the MiSeq validation experiments in 60 ORFs. (F) Summary of the MiSeq validation experiments. (G) 143 A-to-G modification sites detected using the HiSeq data and were either validated (120 sites) or not validated (23 sites) using the MiSeq data. (H) The Gene ontology (GO) terms enriched in a list of squid ORFs ranked by the cumulative recoding level, that is the editing level summed over all recoding sites. (I) Squid ORFs mapped to all human KEGG pathways. (J) Recoding in 87 squid ORFs that encode voltage and neurotransmitter gated ion channels, ion transporters, synaptic release machinery and molecular motors.DOI: http://dx.doi.org/10.7554/eLife.05198.016
Genes (24): FLNB RICTOR BLCAP XKR6 PAFAH1B3 ARIH2 IGFBP7 UNC80 AZIN1 SON NOVA1 GRIA2 GABRA3 PDCD7 COG3 ASIC1 SMG5 KCNA1 FLNA COPA GRM4 CYFIP2 NEIL1 TMEM63B
